Paper: PMC12847519
Source: Rummagene, which extracts columns of genes from supplementary tables. Genes are given as human symbols even where the study used another organism, and not in the table's order.

Column: 12672_2025_Article_4329.nxml-Table_1-Characteristics
Genes (24): ADH5 ANGPT2 ASPN C1orf21 CADM2 CCL21 CFI CHST15 CLMP COPRS CPXM2 FAH GPT2 GSTK1 IFI16 PROX1 PTGER3 RGS16 SLC43A3 SMOC2 SULF1 TM4SF1 TSHZ2 TUBA8

Column: 12672_2025_4329_MOESM2_ESM.csv--RidgeCV
Genes (19): BICC1 CIDEC COL14A1 FHL2 FILIP1L FOS HEPACAM HSPB6 MMRN1 MTFR1L NT5E PDP1 PGM1 PLAAT4 PSMD8 RHOJ RUNX1 WEE1 ZDHHC13

Column: 12672_2025_4329_MOESM2_ESM.csv--RidgeCV_XGBoost
Genes (26): ADH5 ANGPT2 ASPN C1orf21 CADM2 CCL21 CCN2 CFI CHST15 CLMP COPRS CPXM2 FAH GNAL GPT2 GSTK1 IFI16 PROX1 PTGER3 RGS16 SLC43A3 SMOC2 SULF1 TM4SF1 TSHZ2 TUBA8
